Paper: PMC9594907
Source: Rummagene, which extracts columns of genes from supplementary tables. Genes are given as human symbols even where the study used another organism, and not in the table's order.

Column: 13059_2022_2795_MOESM2_ESM.xlsx-P3_significant_windows-gene
Caption: Lung Cell Atlas (HLCA), together encompassing 57 cell types in the lung and blood [**2**]  Additional file 2: Table S1. This table contains the cell type-specific RNA processing events detected in the HLCA dataset
Genes (46): ADIRF, APLP2, AREG, ATP1B1, ATP5F1D, ATP5MG, ATP6V1G1, BRK1, CALM1, CD37, CD83, CDT1, EEF1B2, EME2, EMP3, EPAS1, HSP90B1, ICAM1, ICAM4, ICAM5, MANF, MAPK8IP3, NME1-NME2, NME2, NPM1, PPIA, PRDX6, RPL11, RPL27, RPL34, RPLP1, RPS12, RPS6KB2, RUNDC1, SLC25A3, SLC34A2, SNX22, SOD1, THBS1, TIPE1, TMBIM6, TNFAIP3, UBA52, UQCRH, WDR38, ZNF79

Column: 13059_2022_2795_MOESM2_ESM.xlsx-P2_significant_windows-gene
Genes (44): ADIRF, ANXA1, AREG, ATP1A1, B3GNT5, CALM1, CAV1, CD55, COX7C, DSTN, EML6, EPAS1, GNAI2, HSP90AB1, ID2, IL7R, LGALS3, MMP24, NME1-NME2, NME2, NPM1, PLAAT4, PRELID1, PTMA, PTX3, RAN, RPL34, RPL5, RPL7A, RPLP1, RPLP2, RPS12, RPS5, SLC44A3, SOCS2, SPHK2, SRSF5, THBS1, TMBIM6, TPI1, TPM4, TRIM41, TUBB4B, WSB1
